Paper: PMC10589317
Source: Rummagene, which extracts columns of genes from supplementary tables. Genes are given as human symbols even where the study used another organism, and not in the table's order.

Column: 41420_2023_Article_1639.nxml--Oligo_name
Caption: Rbl2PRDM1p21p53E2F4lin9CDK2cyclin D1GASC1
Genes (5): CDK2 E2F4 KDM4C PRDM1 TCEAL1
